Paper: PMC4136785
Gene lists read by software from the paper's tables and supplementary files (Rummagene). Names were converted to human gene symbols, whatever the organism studied; row order is not kept.

Column: pone.0103413.s006.docx-0-ABCA1
Caption: sites representing significant enrichment of pathways that may be modulated by inhibition of corticosteroids (**Table S5**)  144 genes of the 424 regulated in E1 vs E0 have a binding site for NFKB1 in their promoter. (DOCX)  Click here for additional data file
Genes (29): AIM2 ADAMTS1 ACVR1 C5AR1 ADORA3 ATAD2 ANXA5 ADAM10 CD1D APOC1 ALOX5AP CCNL1 CD3G CD44 CD36 ADAM9 ADAM12 C1QA BTK CANX CD163 ASCC3 CCR5 CCNC BIRC5 CCNB1 ACSL1 ACTR2 CD4

Column: pone.0103413.s006.docx-0-CD80
Genes (29): EZH2 EIF2S1 FUT4 DUSP10 DOCK2 ELOVL6 EREG HSPA4 GLRX3 CHEK1 DLGAP5 DEGS1 IFNGR1 CSF1R CP HMOX1 FOSL1 CHST2 G3BP1 CHUK CDKN3 HPSE CDK1 DSP CYBB ERGIC2 DSC2 IGFBP1 FOXM1

Column: pone.0103413.s006.docx-0-IL10RA
Genes (29): LIF ITGAX MERTK KPNA2 MAT2A NCF2 IRF8 MMD MMP1 KIF4A MSR1 NCKAP1L ITGA4 MAPK1 ITCH LAPTM5 LMNB1 LITAF ITGB2 MAP3K7 LAIR1 NAMPT ITGAM MMP9 MSH6 ITGA2 ITK MYO5A PCLAF

Column: pone.0103413.s006.docx-0-NLRP3
Genes (29): RB1 PRDX3 PIK3CA PBK SAMSN1 SAT1 RHOA RRM2 SLC1A3 NOD2 NRAS PCNA SLC30A5 SCARA3 PTEN PROS1 PTPRC PTTG1 RAD51 SERPINE1 PRNP PTHLH PSEN1 RASSF2 PLEK RASA1 OLR1 PGGT1B PTX3

Column: pone.0103413.s006.docx-0-SLC38A2
Genes (23): TFG TYMS TMPO TNFRSF21 TBL1XR1 TFPI TLR4 SLC39A8 TIMP1 TFEC YES1 TYROBP TAF9 ST3GAL5 YWHAH SRSF1 TNFAIP8 TLR8 TLR1 VAMP8 UCP2 YWHAZ TLR2

Column: pone.0103413.s004.docx-0-Symbol
Caption: subset of these transcripts also correlates with the severity of endocapillary proliferation (Figure S1, **Table S3**)  Considering endocapillary proliferation as a continuous variable. As illustrated in Figure S1, we also correlated mRNA expression with endocapillary proliferation severity (ie. endocapillary proliferation considered as a continuous variable). With this approach we identified 141 transcripts that are: a – differentially expressed in E1 vs. E0 biopsies and b – correlated with the the relative degree of endocapillary proliferation.(DOCX)  Click here for additional data file
Genes (141): MMP12 RNASE6 CYBB ADAMDEC1 KIF15 PLA2G7 APOC1 IPO7 ARHGAP22 SYPL1 RAD51 FPR3 MAT2A KIF11 CTSS PTPRE PIMREG SLC39A8 ITGAM EVI2A RNASE2 GAS7 MERTK ST3GAL5 CDKN3 ACSL1 VMP1 SNX10 CSF1R RHOA MACROH2A1 RAB27A LEPROTL1 KIF23 CORO1C PLEK CD14 MARCKS GPR183 GNS PLEKHF2 IL13RA1 RAB8B C1QA CD4 MS4A4A RAB32 MMP9 ABCA1 TLR1 CCR1 SAMHD1 IL11RA VSIG4 ABCE1 NID1 HMMR MSR1 PTTG1 TOP2A GASK1B PTEN MS4A6A KIF20A HJURP F12 ITGAX SLC43A3 CENPA RRM2 EVI2B SLC6A20 CYRIA COLGALT1 LIPA TLR8 OSMR IL10RA PTPN22 ATAD2 CD163 LYPLA1 TIMELESS UCP2 ATP6V1B2 GPR65 C21orf91 BCAT1 NUSAP1 RASSF2 CENPF SPC25 SELENOT HSPA4 LCP1 HEXB LAIR1 MKI67 DTL HCLS1 C1QB C5AR1 PTP4A1 HPSE TYROBP ADORA3 NPL LHFPL2 NCAPG TGFBI HMOX1 CDK1 ADAMTS1 CD44 TFPI SAMSN1 ITGA4 CYRIB PBK H2AZ1 CYB5R4 BIRC5 CDCP1 PSTPIP2 OTULINL DOCK2 GALK2 LAPTM5 RUBCNL MAN1A1 ME2 WIPF1 NCKAP1L STX6 MAPK1 LRRC59 EZH2 KYNU ASPM LILRB5 C2

Column: pone.0103413.s003.docx-0-Gene_Symbol
Caption: without endocapillary proliferation at a conservative false-discovery-adjusted q-value of <0.05 (Table 2, full list **Table S2**)  List of the 424 genes significantly differentially regulated in E1 vs. E0 IgAN biopsies (q-value<0.05), sorted by q-value. The 144 genes in bold type also possess an upstream binding site for NFκB1 in their promoter region.(DOCX)  Click here for additional data file
Genes (420): KYNU PDHX RAB32 YTHDF3 ITGA2 HSPA4 MNDA LEPROTL1 NAMPT SAMHD1 RAD51 OSBPL11 TIGAR IRF8 ZWINT TM9SF2 SNX10 TMEM100 ITGAX AIM2 ACVR1 DCLK1 TLR4 DDX3X CEP55 PCNA VAMP8 HEXB TFEC BMAL2 MAN1A1 C2 MBNL1 PTEN SERPINE1 LITAF UCP2 NXT2 KIF2A IPO7 ARHGAP22 UBE2G1 CAPRIN1 OLR1 TYMS GALK2 LAPTM5 C21orf91 FAM216A SAT1 PROS1 NOD2 EIF2S1 PRC1 RCOR1 SLC38A2 DOCK10 TIMELESS LHFPL2 ABCA1 RAB27A PDXDC1 SRGN PCLAF LPGAT1 RGS4 EVI2A EFR3A SLC25A24 CHUK CYRIB MS4A4A CD53 ASPM AKIRIN1 ALOX5AP CD14 LIF LRRC59 ABI1 FASTKD2 ATP5PB ELOVL6 SLC1A3 PDCD6IP SGPP1 CANX NCAPG H2AZ1 OXSR1 PGGT1B ARL6IP5 TTK ITFG1 SYNCRIP ANKRD10 POLE3 CSF1R ITCH MMP1 CD1D GALNT1 MACROH2A1 ST3GAL5 CBFB TMX1 WIPF1 BPNT2 ZNHIT3 CCNB1 TMPO ZBED4 ERLIN1 RNASE2 MERTK SEC23IP RB1 MFSD11 PGRMC1 VMP1 MAP3K7 PLOD2 PPP1R2 SSR1 PRKD3 LMNB1 PSAP AZIN1 SLC9A6 NCKAP1L YWHAZ SAMSN1 PTHLH PLA2G7 MAPK1 OIP5 C5AR1 GLRX3 TLK1 RARS1 PTPRE STX6 ME2 RNASE6 GINS1 CHEK1 CAB39 MARCKS AURKA APOC1 IMPA1 SYPL1 NNT CCNL1 SLAMF8 SLC7A5 SSX2IP DSC2 MKI67 DNAJC10 BCAT1 ADORA3 SNX2 ATP6AP2 ADAM10 HMMR LILRB2 CDC50A SCARA3 PSTPIP2 PTTG1 ADAM12 ETNK1 ALG6 METAP2 PDS5A PRRC1 VSIG4 MELK LILRB5 CENPA TLR2 EREG MTRR BUB1 NEK4 C1QA DUSP10 PTPN22 MAT2A ECT2 MCUR1 PTP4A1 SLBP CCNC GPNMB OSBPL3 CAPZA2 HPF1 MYO5A CP PHLDA1 SLC30A5 MSR1 FOSL1 F12 ITGAM DOCK2 SMC4 TRIM37 MS4A6A RNF138 ABCE1 GAS7 LIPA KIF23 DICER1 CCR1 NPL BUB1B LAT2 ERO1A NDC80 CYRIA CD163 KIF14 ZBTB35 CHST2 PTX3 UBE2D3 ADSS2 ERGIC2 GGCT PLEK IL13RA1 RPRD1A ACSL1 TGFBI C1QB HLTF MFSD1 LYPLA1 PBK CDCP1 SLC20A1 ICMT APPL2 DTL ATAD2 ARMC1 MMP12 COLGALT1 DEGS1 SELENOT CD37 FUT4 CD3G CDK2AP1 CDKN3 PIK3CA AGL SMCHD1 CTSS GNS APOBEC3B HMGN4 IL11RA CCR2 TNFAIP8 GALNT7 GPR183 CELF2 SRPX CD36 CPSF6 ITGA4 UGCG PSME3 EVI2B RECQL SPC25 PTPRC BTK MINPP1 FBXL4 GNG12 KIF18A GPR65 MOB1A PABPC4 SLC39A8 LAIR1 ZCCHC2 CMPK1 IFNGR1 KIF15 PRDX3 FOXM1 MMP9 RAB8B TLR1 TEX264 ARHGAP11A SLC43A3 EZH2 NMU ITK GASK1B TLR8 ATP2B1 ANXA5 SLC25A3 ENAH RRM2 CYBB TBL1XR1 AOAH ARFGEF1 NCF2 CORO1C TFPI RPE LCP1 NID1 NRAS TNFRSF21 AP1AR RFWD3 MAN2B1 NDC1 HPSE MAD2L1 ACTR2 TRAM1 KIF11 RASA1 KCTD3 CYB5R4 YWHAH OTULINL TPX2 FANCI CENPN SEC23A IARS2 HMOX1 IL10RA ADAM9 HJURP HCLS1 PRNP PARPBP RAB11FIP2 TAF9 CD80 RHOA DLGAP5 TYROBP TMED2 IGFBP1 CDC20 OSMR TIMP1 AGPS MYO1F ASCC3 IQGAP1 CD44 FPR3 SLC6A20 CCNB2 ITGB2 ARFGEF2 CENPF BIRC5 RACGAP1 CUL4B PLEKHF2 TOP2A CHMP2B NEIL3 GABPB1 SERBP1 METTL18 DYRK2 RUBCNL KIF20A PSEN1 G3BP1 KPNA2 CCR5 CCT5 DSP NUSAP1 ATP6V1B2 COL21A1 TFG RASSF2 SRSF1 FAP CD4 MSH6 YIPF5 GBE1 FAM3A MMD ADAMTS1 PIMREG DCPH1 AURKB TMEM135 ADAMDEC1 YES1 HIGD1A SNX24 KIF4A CENPU GLIPR1 NLRP3 CRLF3
